Paper: PMC9009709
Source: Rummagene, which extracts columns of genes from supplementary tables. Genes are given as human symbols even where the study used another organism, and not in the table's order.

Column: pone.0266590.s013.docx-0-Gene; pone.0266590.s003.docx-0-Gene; pone.0266590.s012.docx-0-Gene
Caption: gene (*2) was associated with increased risk of falling (OR 1.08, 95% CI 1.01–1.15). **S11 Table**  Association between candidate SNPs and fall risk in TCA users in UKBB.a EA Effect allele, b NEA Non-effect allele, c EAF Effect allele frequency, d normal function allele, e deficient function allele. *statistically significant at p<0.05.(DOCX)  Click here for additional data file
Genes (7): ABCB1, CYP1A2, CYP2C19, CYP2C9, CYP2D6, CYP3A4, CYP3A5
